Paper: PMC5223133
Source: Rummagene, which extracts columns of genes from supplementary tables. Genes are given as human symbols even where the study used another organism, and not in the table's order.

Column: nutd201644x1.docx-0-Gene_symbol
Caption: Click here for additional data file
Genes (21): ADIPOQ CCN2 CD14 COL1A1 COL3A1 COL4A1 ELN FN1 GAPDH HIF1A LEP LOX LOXL2 LPL MMP14 MMP9 PPARG PPIA TGFB1 TNF UBC
